Paper: PMC10153459 (part 1 of 3)
Gene lists read by software from the paper's tables and supplementary files (Rummagene). Names were converted to human gene symbols, whatever the organism studied; row order is not kept.

Column: supp_gad.350078.122_Supplemental_Tables.xlsx-Table_S4_Microarray_overlaps-Table_S4_Microarray_overlaps
Caption: Supplemental Material
Genes (432): SH3BP2 STARD7 COX20 TRIM27 TTLL12 FAM117B PTGR3 FERMT1 HJURP CCNB1 NUCLEOLIN NUF2 CBX3 VDAC1 FJX1 RPIA SLC6A6 FOXM1 DHCR24 ANKRD36 ACOT2 PKP4 DHCR7 DNMBP ANP32A DEPDC1 TMEM131L OAF CSE1L PRXL2A LY6K TOP1MT SLCO4A1 TKT SLC25A33 DDAH1 MIPOL1 NELFCD KLHL21 NOLC1 H2AC25 ADGRA3 GCLC HACD3 AGO2 NUP205 MGAT5B TFDP1 CLN6 ZMYND19 H1-3 H2BC14 PAK1IP1 TARBP1 SMG9 IMP4 PYGO1 SNRPA STC2 SLC43A3 MPHOSPH6 EEF2K HOXD13 GPC6 PDK1 SPAG5 SQLE ABCC4 LDHA BIRC5 ZNF664 ZIC1 MEMO1 PLXNA1 MIF FEN1 PLPP2 LYAR MTHFD2 G0S2 MXI1 NEIL3 H2BC26 HMMR TDRD3 CDKN3 ZNF804A SLC7A5 H1-5 FLVCR1 TRIM9 MRPS9 PM20D2 PLD6 ORC1 GTSE1 LARP1B AGPAT5 UHRF1 KIF21A AATF PHF19 CISD1 ANP32B POLE4 SFXN3 ADD2 ANKRD36C METTL5 TBCD SRD5A3 DNPH1 PDXK LONRF2 SEH1L TFAP4 CFAP97 TBC1D9B ABCB10 EZH2 FXN MANEAL HADH KIF11 SGO1 NEFL NUP85 CNNM3 CA12 SPIRE1 CARNMT1 E2F5 BOLA3 CDC45 CEP70 TRAP1 ENTPD5 LDHB UXS1 DNAJC6 POLR3G SLC19A1 PIEZO1 RRP1 TRAF3 BHLHE40 BCS1L METTL26 SLC38A1 COA4 USP3 BCOR RBM18 DBF4 ZBTB25 FOXK2 FASN CACNA2D4 GCFC2 BNIP3 NCAPH SFXN2 SPIN4 BZW2 EEF1AKMT1 RNASEH2B SPG21 LRRC58 EBP SLC16A7 TXNDC5 IMMP2L TXNRD1 SLC25A40 BUB1 PCID2 METAP1D TMEM70 SIGMAR1 SET TMEM123 POLR2H PIM3 NAT10 TMEM97 H2BC11 H3C3 SORD LSM2 DCXR CYP51A1 LYPLA1 RNF130 PFKL EIF4EBP1 NEK6 CKS2 HEMK2 MNS1 RANBP1 MCM10 TEAD4 COTL1 ACAT2 EIF1AX H2AC15 GXYLT2 GPHN SACK1D TAF4B CTPS1 MMP1 HK2 RIOX2 ICE2 PRPS2 OXCT1 ZC3HAV1L MLPH PHOSPHO2-KLHL23 NEK2 TFRC CEP15 PARP1 GTF3A ADM AURKB HMGB2 TXNL4A HTRA1 MTFR1 HMGCS1 INSIG1 NCR3LG1 LSM3 SPC24 SREBF2 SNX5 SMARCA4 LPCAT1 TGFBRAP1 MRPS34 RSAD1 RASA3 AFF3 ABCB9 TMA16 PPAT H2AC11 ENO1 RIN1 SLC39A14 CDCA7L NT5DC2 NETO2 PDCD11 IRF2BP2 AK4 MZT2B SLC7A1 SLIRP FBL TK1 SKP2 CCNA2 IGF2BP3 B3GALT6 SNRPD1 H2AC13 H2BC13 SSRP1 H2AC8 H4C2 TENT4A CUTC CHST10 MMAB KIF22 L3HYPDH PHLDA2 GSTP1 SINHCAF SGO2 PEMT CDCA3 SIX1 HDHD5 PSMG1 IMP3 JPT2 FAM216A MCTP1 PRELID2 PYGL UBE2E2 SLC6A8 POLR1E POLD2 RFC4 DALRD3 MRPL23 WDR17 MGST1 ERRFI1 ALDOA MAT2A PGM1 LONRF3 POLR3H NCS1 DLGAP5 CHAMP1 SIAH2 TADA2A KIF2C FAM162A H2BC9 IDI1 DCTD NFIL3 GAS2L3 MTSS2 NDRG1 SLC25A19 MIX23 GYG1 PSMA3 DDIT4 ATP2B1 LRP8 NOB1 AFG3L2 RPL22L1 CA9 CHD7 H3C1 RNASEH2A IARS1 SLC25A37 DCAF4 ACLY DEPDC1B LMNB1 ARRB1 NDUFAF2 H2AC4 NDC1 MRPS2 SAYSD1 BCAT1 SEPTIN9 SMS SLC16A1 CALML4 CENPE LARP1 CERS6 UTP18 FDPS QDPR SFXN4 NOP14 PLK1 NUDCD2 KIF20A HMGB1 MACROD1 COQ2 H2BC5 PAICS CENPM PDSS1 PFKFB3 SLC6A15 DIPK2A PARVB HSPE1 BAIAP2 TAMM41 C15orf61 CDT1 ADAM15 SLC39A8 ARL2 ADAT2 CCT5 HMGB3 ASS1 HMGCR SHMT2 MTFR2 NCAPG URI1 GRPEL1 CEP83 H2AC12 ZNF706 RAD54L HSPD1 NUSAP1 ECT2 SNRPF GDI2 NSMAF MLLT3 CDK1 CCNB2 FUS NALF1 GNPDA1 PSAT1 COL27A1 PVR AGAP1 TXN POLE MCUR1 PPP1R3B PRELID3A FDFT1 AURKA RSL1D1 GPI CDC25B RALGDS MND1 FANCD2 ANKMY1 CCDC85B UBE2S RAN ECPAS

Column: supp_gad.350078.122_Supplemental_Tables.xlsx-Table_S4_Microarray_overlaps-Unnamed_2
Caption: Supplemental Material
Genes (184): IGF1 MFGE8 IFIT3 VAMP5 MOGS MINPP1 CTSA ABCA1 NGFR SELENOM SPARC OAS1 MMP2 CD55 SAMD9 SERINC3 OAS2 FAXDC2 ORAI3 ACER2 DHX58 PARP14 CST3 DHRS1 HERC5 PAGE1 TMEM255A TMEM127 GNS CTSZ SLC35H1 SORT1 FBXO32 JHY CTSF DTX3L LAMP2 MYLK TRAPPC1 CENPT GBA1 KLRC2 IFI44L CTSO LAPTM4A FNDC3A PROS1 PRNP TLR3 NALCN CMPK2 SLC16A4 BECN1 PLSCR4 ZNF365 LYZ NTN4 GANC BTG2 MAN2B2 CUEDC1 TRANK1 RAB3D PGAP6 SCN1B ZMAT3 PLD3 NPS CTSD IFITM3 CREBRF WBP1L CTSB KCNH8 FBN1 RSAD2 SAMHD1 HEXB PDGFRL TMEM9B SAMD9L SNAPC5 TMEM184C RGS3 MAN1A1 ARHGAP31 PLXNC1 PSAP YPEL5 MYOF MMP19 PARP9 MFSD6 S100A4 FUCA1 KCNN4 RING1 CSGALNACT1 IFI35 YPEL3 DYNLL2 FAT4 ERLEC1 GSTK1 GABARAPL1 MAF MAP3K7CL CALCOCO1 SLC6A9 ANTXR1 POMGNT1 GAL3ST4 CYSTM1 FAM3C TMEM150C CAPS LURAP1L IFIT2 OASL ZNFX1 PRKAG2 HSPB8 DDX60 CSF1 APOL2 ARL6IP5 RMDN2 KLRC3 ATXN7L1 GSN BMAL1 TUFT1 LAMB2 SLFN5 PPIC WIPI1 APOL3 TPRG1L GLMP ATOSB ARID5A PCDHB13 MICAL2 PLAT EOGT ARID5B ZKSCAN1 SLC44A1 RAB7B MCOLN1 CD82 CYFIP2 LIPH SATB1 ABCC3 ESYT1 VAT1 IGFBP6 RTL8C SLC25A20 SYT11 HBP1 DNASE2 SPTAN1 SYNGR2 ATP6AP2 CPEB2 INPP5K CNPY4 CAVIN1 LYPD3 PDCD1LG2 THBS3 FAM76A SESN1 LMNA IFI6 CAPG MIA BST1 APLP2 RRAS NIPAL3 TAPBPL

Column: supp_gad.350078.122_Supplemental_Tables.xlsx-Table_S5b_Chord_Diagram-Unnamed_1
Caption: Supplemental Material
Genes (594): CDC6 GJC1 TMEM176A MCM8 TP53 SUV39H1 ENY2 MPG PCDH17 PSMC3IP MELK PAICS N4BP2 NEK2 ORC5 NEIL2 UBE2N NEIL1 RECQL5 SIGMAR1 BLM PSMB5 APLN MAD2L2 PPIA LDHB ABL1 HOXB7 CHAF1A C8orf33 LIG1 CCL2 POLA2 UBE4B CTNNAL1 NCAPG2 PGK1 RPA1 NOP58 PPID TOPBP1 MGAT4B SET CRY2 HSF1 KDELR2 SSH1 CCT5 CHRAC1 RPL5 TNRC6A MRPS10 UBA1 RACGAP1 ACP1 RAPGEF3 MRE11 BRCA2 IRGM DDB2 VMA21 NBN SMUG1 ZMAT3 SRM XRCC2 BMP4 RECQL4 ACSL3 RBM14 HSPA4 DCBLD2 IMPACT RAD23A PRC1 HMGB1 DCLRE1A MCM9 GTF2H3 MAP4K4 USP42 CNN3 WDR33 GEMIN6 PRPF19 TOM1L2 HSPD1 CCND1 DLGAP5 CDC45 GAPDH BNIP3 ERO1A SUPT16H HSPA5 NOP56 LIG3 ERCC4 CHAF1B USP46 MSH6 DNAJA1 POLN GNA11 RAD51B CDC7 SKIL PLOD2 RFC3 CPD CHN2 SIX4 MAP3K11 EIF5A POLK ELOVL1 PRIM2 IMMT MMP8 CACNA1H CCT4 SRP19 PARP1 CETN2 RIF1 FANCB SRSF2 RAD9B GTF2H2 NFIX CD28 TBC1D1 LSM2 FEN1 RAMP3 IPO7 PPP2R1B F2R MCM3AP TAF1D ERCC8 XPC CDK2AP1 CHTOP PLXNA1 MRPS17 LPCAT1 CTBP2 FANCG CDCA8 CKS1B DNTT CD209 RPS6KC1 CHEK1 TSPYL2 CDK2 MBD2 POLE4 MGMT RDM1 UBE2C KAT7 RPA3 TEP1 TP53BP1 AK4 SNRPG ECT2 MSH5 NCAPH CSF1 EXOSC1 MCM3 MRPL32 AKAP8 RPL27 SMC1A APEX2 ADM RPA4 KPNA2 CLEC4M ERCC2 TPI1 RBMX XRCC1 BZW2 RXRA CDKN3 FANCC GBE1 DCLRE1C MSH2 PWP1 MOGS KCNAB1 XPO1 APTX CTH KIF18B POLG NSL1 SCAMP4 PPAT TP73 NT5M DCLRE1B SOX2 RAD51D TSR1 PMS2 NUDT1 TOP2B PTTG1 PPP2R1A CENPN RBM33 CDCA5 MLH1 TRUB2 XAB2 COL4A2 GMNN IL1R1 POLI XPA LGALS3 MRPS5 PMS1 RBMS1 GLRX2 TRIM21 TMX1 ATM PMP22 PURA AMD1 SLC19A1 IGHMBP2 SMC4 TAF1A ZNF587 NUDT3 DHFR ARL4C GATA2 TNIP1 CLASP1 PRKDC TYMS ASPM SSR3 MSH4 BRCA1 CENPE SAC3D1 LZTR1 NUDT4 ZNF367 CTBP1 BIRC5 DDB1 RAD18 TERF2 NASP H6PD ORC3 IGF1 MTOR POLD2 BCL6B CHEK2 RAD50 PLEKHG2 FAM162A CXCL8 ATP1B3 TARS1 RSRC1 PTMS CRYAB RBBP8 PPP2CB ARF4 POLG2 G3BP1 ALKBH1 CSNK1E DDX39B POLQ FERMT2 RRM1 NCAPG DTYMK POLB GPN3 CCNB1 CIB1 MTERF3 KNSTRN LAMTOR5 DPH3 SKA2 EEPD1 AMPD2 TOP2A TIMELESS UBE2D3 RAD52 UBP1 TK1 MRPS16 UBE2D2 TLR2 XRCC3 FANCF SUPT5H SUMO1 UBE2A RAD9A CCNB2 POLE PDK1 REV3L PARP2 SURF4 RAD17 RANBP1 NOTCH1 LGALS3BP TCOF1 NUF2 TDP1 UBE2B POLH HTRA2 RFC4 PGM1 FANCL MBD5 RBBP4 RAD54L CKS2 RCL1 KIF11 DEK ANLN CDS2 UBE2T REV1 RAD51C ORC1 TYMP DONSON CETN3 FRRS1 MYBBP1A CENPA RFC5 DMC1 WRN TMPRSS11D CCT7 MCM5 ALKBH3 LIG4 TFAM TREX2 ATP23 H2AX UBFD1 HMGB2 SRSF10 PLEC DUT ENO1 CENPF RAD51 CCL4 ERCC6 HELT SPAG5 CCL3 PRPF38B RAD21 PARPBP PPRC1 SRSF1 ATRX TREX1 TP53I3 TARDBP PCNA ERCC3 HTATSF1 EME1 GMPS NFIA POLD4 MBD3 RRM2 POLM ALKBH2 MCM6 MBD1 POLE3 UNG CDC25A CAVIN2 GINS2 MMS19 IFNGR2 TERF1 UBE2V2 TP63 TOP3A EXO1 GADD45A SSBP3 NFIB MLH3 CSNK1D KNTC1 NCOA6 PYCR2 SHMT2 CREM STXBP5 MUS81 RUVBL2 XRCC5 DUSP7 LY6H MAD2L1 TOP3B CTPS1 ELOVL6 RAD1 CCNH ETS2 C9orf40 TXNIP UBE2L3 TFRC TENT4A FRZB SMC1B RAD51AP1 SSRP1 MCM7 KIF2C NEIL3 IFI30 CDKN1A FAS PFKL NME1 NDUFB8 PARP4 SLC1A4 SSBP1 MSANTD3 NANS PPP2CA OLA1 AGRN NDC80 RAD23B RFC2 RPA2 GTF2H4 FANCD2 LILRB4 ORC2 NRARP SHCBP1 GADD45G DIDO1 ENDOV TK2 IL18 MAD1L1 CACYBP RRM2B CRY1 NFIC DDX21 ZWINT CMSS1 CEP55 ERCC1 CHORDC1 CD276 UBE2I MAT2A NHERF1 MBD4 JMJD6 SUPT7L FANCA CCT3 SETD7 REPIN1 NTHL1 POLL CASP3 SEPHS2 TERT SRSF7 SPO11 MNAT1 CDC34 PHF14 MUTYH SEM1 RCC2 POLE2 ORC4 POLRMT POLD3 SRSF5 MSH3 CXCR6 NOP2 MGAT2 GTF2E1 FANCM APEX1 PTTG2 NCBP1 PNKP RFC1 RAD54B ACSL5 NUDCD1 HRAS S100A11 TIMM9 ATR TDG DSCC1 UGGT1 XRCC6 SPC25 ACOX2 GART ACHE SMARCA5 IWS1 DDX18 NAP1L1 XRCC4 SMC2 PARP3 MYH9 BUB1 CDC23 PROKR1 BRIP1 PPP2R3B GTF2H1 ATAD2 WRNIP1 FST CDK1 MCM2 FAM216A TINF2 CHTF18 ERCC5 TSLIG3A OPRK1 OGG1 POLD1 GTF2H5 ORC6 TOP1 HUS1 FANCE TEX30 AURKA RHBDL2 POLA1 MCM4 EGF UHRF1 SMC3 CDON TNS1 ABCF2 CDK7 HACD3 CAMKK2

Column: supp_gad.350078.122_Supplemental_Tables.xlsx-Table_S5b_Chord_Diagram-Unnamed_2
Caption: Supplemental Material
Genes (1121): MDN1 MIA2 SUPT7L AURKB PTPN12 EIF3D AGPAT3 BAX TCOF1 SLC2A1 UAP1 SLC1A5 MMP25 SLC25A15 CCT4 HYPK ADISSP FASTKD4 IMP4 CLUH TARDBP PSMA7 IFRD1 TAF9 TARBP1 EEF1E1 RPS16 SDCBP QTRT1 PFKM HNRNPU NUCLEOLIN NOLC1 CANX LRRC61 ERBB3 PCYT1B RCHY1 PSMD14 MCM5 CEBPB RAB33A SPG21 ANGPTL2 PDIA6 RGS14 ITPR1 CSRP1 ZNF549 ICAM5 GPR143 RSL1D1 UBIAD1 ABCC5 EIF3C CLNS1A YBX3 BCAT1 PTMA ATF7 ZNF395 GCSH MTDH CYP51A1 NOP56 PPP6C CDKN1C DEAF1 MRPS18B DIMT1 KDSR SMN1 UTP15 RPL3 DDX1 TFAM CCND2 MPHOSPH10 CLCN7 PSMB2 ZNF667 TOMM40 TRNAU1AP HNRNPA1 G3BP2 MTIF2 INSL3 KICS2 RFC4 DHX9 NAE1 CHAF1A CCDC124 PA2G4 VPS13C SET TFDP1 POLR1F AKR1B1 UCHL1 PCDH8 CSE1L CSTB E2F1 PINK1 AFG3L2 NPM1 HS3ST1 THRA TECTB DTL CALML4 PSMA4 WDR3 AUH MTHFD1 TRRAP EIF4A1 DHCR7 CDC25A PRPF31 POLE2 NDUFAF2 TCF3 FOSL1 USP10 PMAIP1 FBXO9 ATXN10 CLCN2 NPC2 BLMH PSMA2 PLK1 IL17D ESF1 SLC16A1 USP13 HADH CCDC86 ENO1 RPS19 ADGRE2 STK39 SLC25A4 UNC119 UBE2G1 RUMY3 MRTO4 RPS6KA2 DLST PRPS1 PTPRN2 EBNA1BP2 ZNRD2 PEX5 TGFB1I1 SYNGR2 ANO2 ISCA1 NHP2 SUMO2 SNRPD3 PCOLCE2 LSM2 CGREF1 SERBP1 PHB2 EIF4B PREP MYBBP1A WDR4 DENND2D GAD2 NME1 CDK4 EIF2B1 C5orf46 MTHFD2 MICU1 RPUSD4 KPNB1 CCT8 CDK2AP2 PMM2 SREBF1 DEPDC1B E2F8 ZZZ3 MPZL1 RPL34 KLRG2 RPS17 SCD GPI EPHA1 ZNF420 EMC1 POLR3D SERP1 MCM7 KCNH2 HUWE1 HS6ST3 RAD1 GAPDH TRIAP1 FYN FAM181B TMEM107 NUP58 COMT ATP13A3 SLC3A2 ECPAS NR2F2 STUB1 CDK2 GRPEL1 SERPINI1 NLE1 ZNF532 POLR1E MMP17 UTP20 SF3A1 BMP4 CDC20 ETFA PIM1 RPL11 HSP90AB1 PRR7 SLC19A2 ETF1 ABCA3 INTS10 NRAS TXNRD1 HSPA4 CDC25C SNRPB OXCT1 QSOX1 HMGB2 ATP2A2 SLC29A2 EFTUD2 PPM1K CFAP70 DDX17 ABCC4 FH APEX1 NAMPT F11 CHERP NPAS1 RBM5 RPP25 PSMA6 GLRX5 CCNB2 CBX3 GLB1L2 HDDC2 MME FLOT1 ACACA RLIG1 CCNB1 NIP7 GPD1L DKC1 MSH2 LTA4H SRSF1 QTGAL PLEC ZNF177 EEF1A1 DIS3L HLF TOP1 EIF2S2 MCM6 RRM1 SRRM2 PLK4 RCC1 ASPM RPS20 SHISA9 POLE3 UBTF ACP1 MARCKS RPP40 KAT5 MNX1 TRIM14 EEF1AKMT1 HNRNPA2B1 SNAI1 PLD6 LARP1 GP2 TERT SLC1A2 CCKBR SFI1 PRELID3A TAF12 RGL1 GLS2 PPAN ASB13 HSPA1L HNRNPR CLYBL AHSA1 HSPH1 S100A10 DCUN1D4 LDLRAD4 DDX21 RPL14 UXT KBTBD8 PRPF19 TRAP1 TRIP6 EXOSC5 YARS1 VRK1 LEPR SSBP1 MRPL19 HP CAMKK2 GOT2 DSG1 RPL6 DBF4 APOA4 UBE2E1 DEPDC1 CACNB2 MTMR4 NAP1L1 TIMCC FARSB RGS16 PABPC1 CYTIP CREBBP SLPI SNRPB2 SPATC1L ABCF2-H2BK1 ALG8 TIMM23B SNU13 HNRNPLL EIF4G1 HSPBAP1 TFAP4 RAD23B CCNA2 DDB2 SPARC COPB1 VDAC1 TLE5 PPIF MGLL DDX28 MYCN TUB PEG10 LRP4 SLC19A1 TTLL12 SUPT3H EXOSC9 HS3ST3A1 NUFIP1 HMGB3 CDC45 TLE4 SLC29A4 PCLAF CHCHD10 DDX18 TRAF2 TFB2M SESN3 GEMIN4 REPIN1 SEC13 IRF1 FEZ2 ANXA1 ADD3 TXNL4A PDCD10 KAT2A GSPT1 CDC6 TACC2 SRPK1 HERPUD1 FBXO41 MYBL2 ATP8B1 GMNN PRMT3 MTFP1 EIF4H FABP5 SLC20A1 SRSF8 SMTN DEK LTBP1 SNRPA DPP7 XPOT SNRPG QSOX2 RPL26 DHODH NCBP1 RPS6 CD320 NUDCD2 GCDH PRDX4 CKS2 PGK1 TIAL1 NME2 ECE2 GNL3 SURF2 TOMM20 SERPINE1 RAB3A SNRPA1 GLS COMP ADCY9 UCK2 BYSL HIRA PSMD3 TMEM161A PSMG1 TMEM97 CSTF2 AASDHPPT JPH1 NOC4L NUP210 CLPS RCL1 SMARCC1 IGFBP1 NBN RRP9 PLAU XPO1 FUS MRPL4 CEP68 SMAD4 HSPA9 GLO1 TCP1 MMRN1 SLC5A3 CEBPZ SIX3 RND2 TRMT1 DPY30 MYC RASSF4 TMED3 ZNF460 MCM4 OAT NUP98 HDGF BLM PRPS2 GNAZ ZDHHC2 DNAJB6 MNT PHB1 GEMIN5 PTDSS1 TAF10 PITX2 TRA2B KLF16 API5 DCAF4 LAPTM4A PGAM2 MACROH2A1 RPL27 RPS3 MRPL9 IPO4 NOAZFP SNRPF CENPF AP1S2 PUS7 TXN KCTD12 SLC7A5 HSPA6 APP TGM2 ILF2 ZNF593 EIF4G2 FBXO21 RABGGTB DGAT2 UMPS EHD1 RANBP1 WBP1L PAICS SOX9 PXN DAB2 CTSC U2AF1 ADM EPRS1 SFXN1 DKK3 TAF5 ZSWIM6 KIR3DL1 RMND5A VDAC3 FARSA FBL SLC27A2 ATP1B1 PTGES3 PTK7 OR7C1 PAG1 MAD2L1 WDR83 ALX1 RPTOR TENM2 ZNF239 DDX19A AHCY SCFD2 KPNA2 RRP1B EP300 CCNI B4GAT1 EIF4E SRSF2 E2F3 UCHL3 TTYH2 AMPD2 DICER1 BAG2 NBL1 NR1D2 TFRC EIF1AX CCT5 DUSP9 GAS6 COPS5 SLC39A14 RSL24D1 SLC39A6 CTPS1 GNL2 FAM120A FAM241A TMEM132B NUP153 UBE2C STARD7 TBL3 AFAP1 GRSF1 RAN CD1D TOP2A VCL ACKR3 ANP32B HPRT1 CD151 EIF3J IRAG2 CYC1 PLAUR LDHB H2AZ1 SPC25 ASS1 PPRC1 AKAP1 GSN NUP54 CPN1 DNAJC11 LRRC17 QDPR SVIL DDX10 RUVBL1 SYNCRIP UBE2K NDUFAF4 HSPD1 NEFH STRAP NMNAT2 ZMPSTE24 NDUFAB1 PWP1 CCN1 SPPL2C DLL3 ZC3H14 CUL1 MTA1 PHKA1 AMD1 TUFM MSTN IPO5 MYL12A BMI1 EXOSC8 PDCD11 STAT5B E2F5 XRCC6 TCF19 LY6E LSM7 ACVR1B SLC25A3 ECT2 NOP2 AIMP2 PSMD1 SLC12A1 IDI1 UTP14A HSPA4L SLC29A1 NUP93 MYCT1 THAP12 MTRR TOX4 DPYSL5 RACK1 SCAMP1 RAP1GAP KCNN4 TRIM28 DDX5 RER1 TSPO MAX VBP1 IMPDH1 BUB1B PHLDA1 CA13 SURF6 ST8SIA1 LHX6 CUTC SNRPD2 COX11 HK2 DUT RFC2 PDZRN3 CNBP OPN3 CLK1 GPAM RPL18 NECAB1 SHC3 NGDN UTP18 PAX3 VCP YWHAE PUS7L LDHA PAFAH1B3 WDR43 TSHZ1 PSMC6 ZBTB11 COX5A DIPK1B RARG LMNB2 MCM2 PIM2 TIMP2 GOSR1 MXI1 LASP1 ILF3 UNG POLR1G CKS1B PDLIM4 SLC25A17 TAF4B TATDN2 URI1 EIF5A GPR27 CCT2 SUPV3L1 CYP2A13 MRPL23 ORC2 HDAC2 SRSF3 XPO6 FUT5 FCER1A PRNP LRP8 OTUD4 BAG1 AP3S1 UBA2 MYO1E ERH RNPS1 ODC1 EMC2 TDRD10 RBBP7 FASTKD2 PYCR1 CCDC78 CDKN3 MACIR DHX15 UBE2L3 SLC25A33 NUP155 NDUFB6 BRCA2 RPL5 C4orf46 BIRC5 ISOC2 WDR74 USP1 DCTD BUB3 CREB3L4 AATF EIF3A CTH SARS1 PRMT1 TP53BP2 RAPGEF2 FAM81A SAC3D1 MMADHC PABPC4 GRK3 WDR12 TP53 CCNE1 LYPD6 TOP1MT VWA3B CCL2 ATP1B3 METTL1 VARS1 NOL6 HS6ST2 DNA2 PUM3 RRP15 ACSL1 GLOD4 AURKA IRAK1 STC1 SMYD5 PSMD8 AK4 APH1A RUNX3 EIF3B EIF5B ABCA8 IREB2 G3BP1 EMP1 PSMA1 RABEPK PEBP1 PNO1 ITGA6 SEPHS2 TSFM PCCA GLDC CCT3 AKAP12 EXOSC2 RPS5 IMPDH2 MAP1B RRS1 GRWD1 HSPE1 LIN28B MON1A MATK MBLAC2 MMP9 PARP1 WRN MGST1 ITPA KIAA0930 CAMKMT DUSP2 OR10H1 SNRNP70 GSDME PON1 THOP1 RBP1 EXOSC7 RPL19 TMX1 SYNGR1 ARHGAP11A EEF1B2 TWNK DGKD BUB1 RUVBL2 FAM216A CTSK TGFBRAP1 PPP1R15A BTC EIF2S1 G0S2 SORD NR2C2AP GNPDA1 ZNF263 MTERF3 BOP1 KIF3C CLPB CELSR3 RPS13 CPNE3 FGA C1QBP POP1 KARS1 MAT2A ZC3H15 SRP72 STMN1 OAF IRF9 CYCS PRR3 LILRA1 L3MBTL4 PRRG1 PPM1G FTSJ1 SYNPO COQ8A PSMC4 UBE3D GNAI2 POLD2 SLC25A22 LYPLA1 HMGA1 LPL RPLP0 UBE2N CAMK4 LAS1L DRD2 FKBP4 CCT7 YWHAQ CHKA EIF4A3 PIGW RPS10 TGDS PDE2A IDH3A NOP16 ANXA7 PGAM1 SMPD1 JAG2 AGRN NUP214 ZPR1 IARS2 ATP8A1 PMPCB SF3B3 LARGE1 ITGB5 TGFB2 RPS2 RPL22 PCBP1 CAD RPL9 MAP3K6 SKP2 HNRNPD TSSC4 MEST POLR2H HMGN2 DIO3 MYCBP HILPDA SSB YY1 SLC39A4 STEAP1 PDIA5 LRRC58 UCHL5 HOMER1 SMPD4 PUS1 ACTL6A SLC17A7 PSMB3 CRYBG2 P2RX5 KLHDC7A TCF7L2 USE1 HNRNPC CSNK1E ADSS2 RPIA MMP16 ID2 SMAD3 VPS9D1 GARS1 ALG3 TMEFF2 TOMM70 CDC42EP3 PICALM RPL27A MAST2 PLA2G4A EXPH5 PYGB RPL32 FXN UCN2 ARPC5 PRAP1 CRIP2 ADCY3 MND1 ARL6IP1 MAG CAPS SRM CLIC4 FOS MCL1 HSP90AA1 SLC6A15 ERCC6L SLC25A26 DARS1 NSD2 KIF20A ENPEP PPIA PFDN4 NOP14 HIGD1A LELP1 MYLK SDC1 TIMM17A DGKZ P2RY1 CDCA7L MACF1 ZNF215 HNRNPA3 ITGA7 PRDX3 CD59 SLC44A1 SRSF7 IARS1 HDHD5 PNP HELLS IMPA2 NQO1 RNF114 SLC6A1 ANLN XK MYL6 RPL13 PRSS12 SDC4 FILIP1L BTF3 RCN1 MVP RACGAP1 FOXM1 FRZB RAB5B HOXC9 HSPA8 ATP5F1C METAP1 FDPS TSR1 TARS1 NCBP2 CDCA7 RPL10 DESI1 DDB1 PUS3 SHMT1 CCNA1 PPAT CDX1 FANCC MRPL3 COPS2 TMEM201 RRP12 TSPAN4 ZEB1 STAMBPL1 TDP1 STOM DNAJC2 PSMB1 FASN DBI ABCE1 IER5 CDK1 PCNA PPID EI24 GREM1 P3H4 ZNRF3 ACTR1A NRTN TCERG1 PSMD7 RIOX2 SNRPD1 ID3 ADARB1 TYMS TK1 DCTPP1 MKI67 CTNND1 PES1 UBE2S
